Paper: PMC9983187
Source: Rummagene, which extracts columns of genes from supplementary tables. Genes are given as human symbols even where the study used another organism, and not in the table's order.

Column: 40168_2023_1492_MOESM1_ESM.xlsx-Table_S9-Supplementary_Table9_The_differential_down-regulated_genes_between_LNFC_and_HNFC_in_CD14_MON_and_FCGR3A_MON
Genes (811): ITGAL, APC, KRAS, PCMTD1, RAP1B, NRBP1, TASOR, ESCO1, USP1, AIF1, PTPN11, GALNT7, PKN2, GPCPD1, JARID2, FGD4, PARP4, SYK, RIOK3, GDI2, STX2, NOTCH2, HSPA5, TBC1D8, DGKZ, PTPN12, AP3B1, KLF6, PICALM, RYBP, TXNIP, RNF149, MSL1, KMT5B, SIRPA, CENPC, MGAT5, UBR5, P4HB, FCGR3A, VPS26A, TMEM87B, NADK, GMPS, U2SURP, PTEN, ARHGAP21, TLN1, MBNL2, IGSF6, CD52, HP1BP3, SLA, VPS41, FYTTD1, ZFYVE16, GOLGA4, TBC1D1, ETF1, CSNK1A1, STK10, SMARCA5, MFAP1, PCF11, KAT6B, RPS18, HMGCR, VPS4A, TBC1D14, TOP1, LIMS1, INPP5B, WASHC4, MT-ND4, OSBPL2, EPB41, ZNF638, PSMD12, MYO9A, CSNK2A1, ZNF644, CWF19L2, PPP1R15B, IFI44L, PAFAH1B1, NRIP1, PRDM2, NIPBL, ATP2B4, MAP3K2, FMR1, WBP11, HNRNPAB, CFAP298, TRANK1, ARGLU1, SYNE2, INPP5D, PRRC2B, TCF7L2, FYN, THRAP3, UBD, MT-ND4L, ADAM10, EML4, OXSR1, ZNFX1, MBP, SHPRH, RNF8, ECHDC1, PABPC1, NARS1, OXR1, CCDC82, CILK1, CRNKL1, RIN3, IL10RA, ABI1, GIMAP8, CEP350, RNF10, MON2, TAX1BP1, ADAM17, SBDS, ME2, PLD4, SMARCC2, TM9SF3, WAC, PGM2, EPS15, MBNL1, KYNU, STK4, MEF2A, ANKRD44, ATP7A, SP3, ITGAM, ERBIN, MXI1, NUP98, DIAPH2, KIF5B, CHD8, SELENOP, TPP2, HSPA13, AP2M1, BIN2, MAPKAP1, ZDHHC20, PITPNA, TRIP11, TRIP12, PCM1, MIER1, EXOSC10, DHX36, DPYSL2, CCT6A, ZFAND5, CCDC186, GRAMD2B, KAT6A, IPCEF1, SLC25A36, SCAF11, GAS7, SRSF3, GSPT1, IL13RA1, LAPTM5, PIK3CB, IDI1, SDCBP, ACAP2, FNBP1, IPO7, LRRC25, WLS, H1-4, TBC1D15, VIRMA, NUB1, ZBTB11, VCPIP1, CX3CR1, EPC2, TRNT1, KMT2E, GNAI3, HIPK3, MS4A7, CANX, F13A1, CD99, PTPRC, BACH1, AHNAK, MSN, LCP2, CDC5L, JMJD1C, PIK3R1, CD58, H2AC6, SUCO, CCT3, API5, NIN, XRN1, ZMYND8, RFC1, DAPK1, GCC2, BCLAF1, TBC1D9, LRP1, TNFSF8, SPAG9, SEPTIN2, USP24, ELMO1, PTBP3, MYO5A, IPMK, MYO9B, ITGA4, PACSIN2, FUBP1, RPL13, ARB2A, EIF4G1, TMOD3, PPP1R12A, PRDX2, MATR3, CD55, ZC3H11A, PARG, CTR9, MYCBP2, ARID4A, MAP3K8, ITGB1, PRRC2C, CNOT1, ARHGAP17, USP32, SRRM2, BAZ1A, KIN, UBTF, CHD4, AHR, ATP11B, ATP2B1, ATP1A1, TRAF3, PDIA3, TRAFD1, DOCK10, KLF3, CCS, RBBP6, N4BP2L2, EPSTI1, ILRUN, USP8, MT-ND5, MDM2, PNN, DAAM1, H1-2, G3BP2, RAB18, APOBEC3H, ANXA6, TNFAIP8, IL6ST, NCOA3, SLC46A2, ATAD1, ZRANB2, TLK2, MIA3, CKB, SAFB, CCT2, OS9, ROCK1, ATRX, ZMIZ1, TUT7, STAT2, CTCF, AGGF1, SENP6, TMED10, ITSN2, NBN, DUSP6, MTREX, CALCOCO2, CMBL, CYFIP1, SSH2, CIITA, ANKLE2, AGPS, PIK3CG, BPI, PARP9, WSB1, EMILIN2, FAM107B, PNISR, SMG1, LYST, REV3L, WASF2, ERAP2, NUFIP2, IL2RG, BPTF, IQGAP1, BMP2K, EP300, OSTM1, EIF4H, PEAK1, MT-ATP8, ACSL4, MRPL57, HCLS1, SUPT16H, FYB1, SRRM1, TNFSF10, PIK3CA, CLINT1, FAR1, OSBPL3, TLR8, RBM39, RPL21, CYLD, SRSF10, PIBF1, RBM45, NRDC, ZFC3H1, PHF3, RALGPS2, NPM1, DDX46, TNFRSF1B, CLTC, SLU7, DEK, ARHGAP25, RRBP1, IQGAP2, PRPF40A, SETD2, KCTD20, ACOX1, YTHDC1, USP4, NSD1, TBL1XR1, PPP1R9B, RIF1, CYTIP, EIF3A, EIF4G2, AKAP13, GLG1, SRPK1, BLTP3B, NUCLEOLIN, DOCK2, GPBP1, IER3, FAM13B, CREBL2, FGFR1OP2, F5, NUP214, IFI30, NKTR, STAG2, CCDC88A, CCNL2, SAMD9, AOAH, GSAP, USP9X, SYNCRIP, ZC3HAV1, ZEB2, FNIP1, IFIH1, PLXNC1, NGLY1, PPP4R2, HSP90AB1, UBQLN1, PAK1, DHX9, PPP1CC, ETS1, IFIT3, SMAP2, IFNAR1, PSMA3, HOPX, PARP14, ARHGAP18, SBNO1, ZNF106, PIK3AP1, MT-ATP6, NSF, VPS4B, PRKACB, DENND4A, PTPRJ, CSGALNACT2, MT-ND2, NSD3, STXBP3, KIAA0232, OSBPL8, NCOA2, HERC2, TAOK1, CDK12, SH3KBP1, BTBD7, CD47, EIF4B, PIP4K2A, PAPSS2, ZNF292, USP34, XDH, LPL, SLC25A24, CAND1, KPNA4, TMED5, CCPG1, BTBD8, TNS3, BIRC6, HUWE1, CCDC88C, LRRFIP1, VAMP5, CEBPZ, SLF2, SETX, LSM14A, KLHL8, TFEC, CALCRL, BDP1, IFI27L2, EPRS1, HELZ, USP15, LCP1, CYP51A1, WAPL, IFIT1, CAPZB, NUMB, CHD9, SMC5, GOLGB1, RAD23B, ACTR3, CHORDC1, MORF4L1, TRPM7, INPP5F, DYNC1LI1, TUT4, SF3B1, IFIT2, SNX6, ITPR2, LRRK2, MAP3K1, PTGR1, HERC5, LNPEP, MILR1, ATRN, TNRC6B, OSBPL9, UBR2, ELOA, HMGCS1, FRMD4B, WDR41, RAB8B, PFKFB3, IRAG2, SKP1, CEP170, UPF1, CCDC6, IFIT5, RIPOR2, RPL12, MX1, STAT1, RO60, SHTN1, THOC2, TAGAP, SIKE1, ATAD2B, TET2, UTP14A, TRIM24, NFKB1, CISD2, SLC16A3, EXOC6, OPTN, STX7, PARP1, SF3B2, RBM43, IRF2, PTPRE, RALBP1, GDA, SETD3, YWHAG, ARHGAP26, CNOT6, WAS, ZNF800, SPEN, DOCK11, HNRNPU, SERBP1, CCDC25, CD86, MOB1A, BAZ1B, BZW1, UGGT1, FOS, ARID4B, SEPTIN7, SOS1, JAK1, CTDSPL2, MEF2C, KIF2A, PAPOLA, OGA, USP3, FER, ATP6V0A1, PIK3C2A, PDCD4, ADD3, TMPO, LPCAT2, CEACAM1, HNRNPA3, HLTF, MICU1, TMSB4X, ADAM19, ATF6, DTX3L, MPP1, ECE1, EXOC5, PPP4R3B, KDM1B, UTRN, RESF1, CDC42, YWHAZ, HNRNPK, PRKD3, AFTPH, LCOR, EIF5, TPM3, MNAT1, NBR1, ARHGAP15, C3, SMC6, TNKS2, SDHAF2, SP110, PRR14L, RNF19A, VPS13C, MACF1, HNRNPC, RPS6, PHF20L1, ECPAS, SMCHD1, PRP4K, OPA1, CBL, TNIP1, IFNGR1, HK1, FDFT1, RIGI, RASSF2, LAMTOR2, DDX3X, NCOR2, SUPT6H, SLC44A1, CUX1, PIAS1, GLS, UBE2Z, SWAP70, ELL, GRB2, PPP3CA, DOCK8, IFI44, ISG15, PHIP, ZHX1, PNP, MYH9, DNTTIP2, AHCTF1, UBR1, PJA2, DMXL1, PILRA, ARFGEF1, MAPRE1, ARNT, TMEM131, GNG11, ROCK2, ANKRD12, ADD1, POLR2B, GNPTAB, HECTD1, MT-CO1, SRP54, ASH1L, LBR, CBX5, RANBP2, YBX1, NUMA1, ATF7IP, SLTM, MX2, BBX, USP25, NFE2L3, ST8SIA4, STK17B, SPN, EIF3CL, CCAR1, CDK13, PDCD6IP, PYGL, HIPK1, ZNF24, NIBAN1, MSMO1, EIF2A, CFLAR, EIF2AK2, DDX42, UHRF2, ZFYVE9, KPNB1, EFR3A, ASXL2, SEPTIN6, IFI6, UBC, PLEC, STRN3, EZR, CYRIB, EIF5B, PNRC1, NMI, YWHAB, SEC14L1, ACO1, MT-ND1, MYD88, FXYD6, CASP4, SH3GLB1, RB1CC1, KMT2C, ARHGEF6, PSIP1, TMEM87A, FKBP15, GBE1, TMF1, MT-ND6, VAV3, SET, SPTBN1, TAB2, MLEC, ITCH, EEA1, CAST, RSRC2, ASRGL1, AFF1, CDADC1, MTSS1, REL, BANK1, LRPPRC, TAOK3, NFE2L1, BOD1L1, RICTOR, FNBP4, SHOC2, VPS13B, KMT2A, CLIP1, RBM25, SUDS3, RAP1GDS1, STK17A, ATP5F1A, AKAP9, SFPQ, IRF1, PRMT1, MAP4, PPP4R3A, SAFB2, CAPRIN1, TEP1, NHSL2, XRN2, SMC3, SKAP2, IKZF1, CYTH1, NAIP, SELL, ITSN1, CERT1, MORC3, DCP2, PBXIP1, ZC3H7A, MYOF, PAK2, DYNC1H1, FCHO2, CRLF3, MED1, CD300H, NRP1, PRKAR2A, SNRNP200, NCOA4, AQR, MPHOSPH8, ARID5B, SCAMP1, CHD1, ARF4, ARCN1, CSNK1G3, STK38, GPR183, DR1, DNAJC13, MAN1A1, SAMHD1, CCDC69, ADGRE5, KDM7A, REST, PDS5A

Column: 40168_2023_1492_MOESM1_ESM.xlsx-Table_S9-Unnamed_1
Genes (200): BAZ1A, LRRC25, CD300H, ABI3, TNFSF10, GABARAPL1, SPAG9, CDC42, SEPTIN6, STK10, FNDC3A, ENO3, NCF2, TBC1D1, CAPZA2, CCDC88A, DOCK11, OSBPL8, EZR, VAV3, HELZ, PEAK1, SPN, EBI3, TMEM131, ETF1, USP8, PGA5, DYNC1LI1, PTPRC, PAG1, PDIA3, HNRNPR, H1-4, VPS13C, GNG7, SDCBP, HNRNPU, CALR, AZIN1, GUCY1B1, KMT2C, SMARCA5, NPM1, MYH9, BIN2, TCEA1, SEC14L1, ITGB1, PNP, SAT1, PRDX2, CX3CR1, MS4A7, USP24, FNBP4, LPCAT2, RESF1, LY86, WAPL, FAM107B, SRRM2, SMC3, ARGLU1, POLR2B, IFIH1, PNN, CAPRIN1, SYF2, CD55, TBC1D8, PPP6R3, ATP1A1, FCGR3A, SRGN, SCAF11, BANK1, OS9, PTTG1IP, RIN3, LIMD2, TCF7L2, CSNK1G3, ANKRD12, TNFRSF1B, UBQLN1, GOLGA4, ITGB2, TSPO, PPP4R3B, SIRPA, TRIM38, SWAP70, IL2RG, CTNNAL1, ARCN1, RASSF5, HK1, CD2AP, FGD4, ST6GALNAC2, RPIA, SH3GLB1, VPS26A, PRR13, BCL2A1, HLTF, PSMB9, TIMP2, ST6GALNAC4, STX2, BCL10, MT-ND5, DOCK2, RAD21, ADGRE5, CD46, LAPTM5, ATP2B1, YWHAG, EML4, LUC7L3, LAMTOR2, SPEN, PIP4K2A, GOPC, LCP1, ROCK1, DYNC1H1, TXNIP, CALCOCO2, PRRC2C, PLIN2, CAST, ITGA4, JAK1, NUCLEOLIN, NR1H3, RFC1, USP4, NOTCH2, SNX18, SMAP2, STRAP, DDX46, ARID4B, TNKS2, NUP214, EIF1, PPIG, NFE2L3, IL6ST, SECISBP2L, SGK1, DOCK10, HNRNPA3, CTSZ, PTPN11, PLD4, LYST, AIF1, RIPOR2, UBE2L3, INPP5D, HHEX, PFN1, H1-2, RAB8A, MYOF, RAB27A, SP3, LRRK2, MEF2C, HP1BP3, GIMAP8, TAL1, LSP1, TPM3, NIN, DDIT4, USP34, TLN1, DBI, PNRC1, PARP9, RIOK3, ITGAL, SRP54, HSPA8, NEDD9, RAP1B, RBM25, MAP3K1, MACF1, CEACAM1, SNX6, PAFAH1B1, VAMP5, PTP4A2, EMP1

Column: 40168_2023_1492_MOESM1_ESM.xlsx-Table_S10-Supplementary_Table10_Bile_acid_regulated_gene_list
Genes (65): ABCG8, GBA2, PROX1, ATP8B1, CYP7A1, CYP46A1, GNAL, CH25H, ACOX2, HSD3B7, STAR, SIRT1, ABCG5, OSBPL9, ABCB11, NPC1, ABCC2, PRKAA1, CYP27A1, HSD17B10, HSD17B4, SULT2A1, HAMP, CES1, PANK2, GPBAR1, OSBPL6, FGFR4, ABCD3, SCP2, MALRD1, AKR1D1, ACOT8, ABCB4, AKR1C4, OSBPL2, KCNMB1, FGF19, OSBPL3, STARD4, CYP39A1, HNF1A, OSBPL7, UGT2A1, SLC27A5, AMACR, DGAT2, SLC10A1, OSBPL1A, NR1D1, CYP8B1, NR1H3, KIT, OSBP, CYP7B1, ACAA1, BAAT, ARV1, VDR, NR1H4, UGT2A2, SLC27A2, LEP, NR5A2, CIDEB
